Gene lists read by software from the paper's tables and supplementary files (Rummagene). Names were converted to human gene symbols, whatever the organism studied; row order is not kept.

Genes (5): CNR1, KCNJ11, GCK, SLC30A8, PCSK1
Column: fgene-05-00380.nxml--Gene
Caption: Of the total **3**  Measured genotype analysis resultsCNR1SLC30A8GCKKCNJ11PCSK1

Paper: PMC4235406
